Source: Rummagene, which extracts columns of genes from supplementary tables. Genes are given as human symbols even where the study used another organism, and not in the table's order.

Genes (15): BRAF BRCA2 AKT2 CSF1R DDR2 ARID1B CDKN2A APC AXL AKT1 DDR1 ARID1A DDB2 ALK BRCA1
Column: 41591_2025_3613_MOESM1_ESM.pdf-1-Gene

Genes (15): FGFR3 IGF1R FGFR1 HRAS FGFR4 FLT3 JAK3 KDR ERBB2 EGFR ERBB4 FGFR2 FLT1 EZH2 FLT4
Column: 41591_2025_3613_MOESM1_ESM.pdf-1-Gene_1

Genes (15): PDGFB PDGFRA MDM2 NRAS MTOR PDGFA MET MERTK KRAS PBRM1 KIT MST1R PDGFRB MUSK MAP2K1
Column: 41591_2025_3613_MOESM1_ESM.pdf-1-Gene_2

Genes (15): PTEN RAF1 PTCH1 ROR2 PIK3R1 RYK PIK3CA ROR1 SDHAF2 RB1 SDHC SDHB ROS1 RPTOR RET
Column: 41591_2025_3613_MOESM1_ESM.pdf-1-Gene_3

Genes (14): TSC1 TEK TSC2 SDHD TYRO3 STK11 SRC TIE1 TP53 SMARCA4 SMO SMARCA2 VHL SMARCB1
Column: 41591_2025_3613_MOESM1_ESM.pdf-1-Gene_4

Genes (15): CDKN2A BRCA2 BRAF APC ATR ARID1B AXL AKT1 ALK CSF1R ARID1A BRCA1 DDB2 ATM AKT2
Column: 41591_2025_3613_MOESM1_ESM.pdf-2-Gene

Genes (15): ERBB4 FGFR2 IDH1 FGFR3 FLT3 FLT4 FLT1 DDR1 EZH2 DDR2 HRAS EGFR FGFR1 ERBB2 FGFR4
Column: 41591_2025_3613_MOESM1_ESM.pdf-2-Gene_1

Genes (15): IGF1R MDM2 MLH1 MST1R IDH2 MSH6 MET MERTK JAK3 KIT MAP2K1 KDR MTOR KRAS MSH2
Column: 41591_2025_3613_MOESM1_ESM.pdf-2-Gene_2

Genes (15): POLE PIK3R1 PTCH1 PALB2 NRAS PTEN PDGFA MUSK PDGFRB PIK3CA PDGFB PMS2 PBRM1 POLD1 PDGFRA
Column: 41591_2025_3613_MOESM1_ESM.pdf-2-Gene_3

Genes (15): RAF1 SDHAF2 SDHC RET RYK RAD51C SDHD RAD51D RB1 ROR2 RPTOR SDHB ROR1 ROS1 SMARCA2
Column: 41591_2025_3613_MOESM1_ESM.pdf-2-Gene_4

Genes (12): SMO TSC1 SMARCB1 VHL TP53 SMARCA4 TEK TYRO3 STK11 SRC TIE1 TSC2
Column: 41591_2025_3613_MOESM1_ESM.pdf-2-Gene_5

Paper: PMC12092287
